Paper: PMC11187651
Source: Rummagene, which extracts columns of genes from supplementary tables. Genes are given as human symbols even where the study used another organism, and not in the table's order.

Column: v319.xml-Table_1-Gene_Protein_or_Metabolite
Genes (54): ACTN2 AEBP1 ALPK3 APOA1 ARHGAP1 ATP2A2 BAG3 BGN CA3 CDKN1A CLCNKA COL14A1 COX17 DNAJC18 FGF12 FTO GPD1L GTF2I HBA2 HBB HSPA2 KLHL3 LPA LTBP2 LUM MAP4 MAPT MFAP4 MMP11 MTSS1 MYH6 MYH7 MYO1C NDRG2 NEDD4L NEO1 NMB NPC1 NPPA PHIP PITX2 POM121C PRELP PRKCA RPL22 SMG6 SPATS2L STRN SURF1 SYNPO2L THBS4 TTN UCHL1 ZNF592
